Gene lists read by software from the paper's tables and supplementary files (Rummagene). Names were converted to human gene symbols, whatever the organism studied; row order is not kept.

Genes (5): ATP8A2, BTN1A1, DMPK, KL, SGPL1
Column: ao1c03344.nxml--Unnamed_0
Caption: From the data of **Table 3**  Pore Parameters of Clay Mineral MaterialssamplesATPKLDMSPLBTVMT

Paper: PMC8482481
